Source: Rummagene, which extracts columns of genes from supplementary tables. Genes are given as human symbols even where the study used another organism, and not in the table's order.

Genes (25): BAX, BCL10, BCL2, BCL2A1, BCL2L1, BCL2L10, BCL2L11, BCL2L2, CASP14, CASP2, CASP3, CASP6, CASP7, CASP8AP2, CASP9, CCND1, FAS, FASLG, MDM2, MYC, PIM1, RIPK1, RIPK2, TP53, TP53I3
Column: v1.xml-Table_II-Genomic_Region

Paper: PMC2749910
